Paper: PMC8272290
Gene lists read by software from the paper's tables and supplementary files (Rummagene). Names were converted to human gene symbols, whatever the organism studied; row order is not kept.

Column: 12864_2021_7869_MOESM2_ESM.xlsx-Sheet1-Unnamed_1; 12864_2021_7869_MOESM2_ESM.xlsx-Sheet1-Unnamed_2
Caption: cultivars. Soybean genes were grouped into six clusters (C1-C6) with different expression profiles (Fig. **2**)  Additional file 2
Genes (5): C3, C6, C5, C4A, C2
